Paper: PMC11316091
Gene lists read by software from the paper's tables and supplementary files (Rummagene). Names were converted to human gene symbols, whatever the organism studied; row order is not kept.

Column: 41467_2024_51271_MOESM6_ESM.xlsx-Sheet1-Unnamed_4
Genes (24): CCND2 CDH1 NRAS MET AKT3 EZH2 PTEN MTOR MYC ESR1 CDK12 KDM6A FGFR1 STAG2 ROS1 ERBB2 AKT1 CCND3 CCNE1 CDK6 BRCA1 KRAS FANCA FGFR2

Column: 41467_2024_51271_MOESM7_ESM.xlsx-Sheet1-Unnamed_13
Genes (5): CTNNB1 KRAS APC TP53 ERBB2

Column: 41467_2024_51271_MOESM9_ESM.xlsx-Sheet1-Unnamed_10
Genes (11): ATM CDKN2A ERBB2 TP53 AR PIK3CA BRAF KRAS PTEN NRAS HRAS

Column: 41467_2024_51271_MOESM10_ESM.xlsx-Sheet1-Unnamed_1
Genes (9): ERBB2 KRAS PTEN PIK3CA NRAS TP53 BRAF ATM CDKN2A

Column: 41467_2024_51271_MOESM13_ESM.xlsx-Figure_4A-Gene
Genes (10): TP53 PIK3CA CDK6 CDKN2A ERBB2 GNAS AKT1 CCNE1 MYC CCND3

Column: 41467_2024_51271_MOESM13_ESM.xlsx-Figure_4B-Unnamed_0
Genes (16): ERBB3 FGFR2 NTRK3 BRAF ROS1 MET EGFR FGFR1 NTRK1 KRAS NRAS NTRK2 FGFR3 NF1 MAP2K1 ALK

Column: 41467_2024_51271_MOESM13_ESM.xlsx-Figure_6B-SYMBOL
Genes (11): KRAS CDKN2A ARID1A SMARCA4 PIK3CA TP53 FANCC HRAS ATM ERBB2 NRAS
